Paper: PMC10587093
Gene lists read by software from the paper's tables and supplementary files (Rummagene). Names were converted to human gene symbols, whatever the organism studied; row order is not kept.

Column: 43856_2023_351_MOESM6_ESM.xlsx-Table_S6-Unnamed_1
Caption: methodology was used to isolate EVs from blood plasma in a training cohort of **6**  Supplementary Data 6
Genes (6): ERBB3, FGF2, LEP, MUC1, PRL, ST6GALNAC6
